Paper: PMC11560923
Source: Rummagene, which extracts columns of genes from supplementary tables. Genes are given as human symbols even where the study used another organism, and not in the table's order.

Column: 41467_2024_Article_53595.nxml-Table_1-Unnamed_0
Genes (12): RNASET2, HLA-C, CTLA4, ATXN2, MAGI3, PTPN22, FAM76B, CHRNA1, TBX18, TNIP1, IKZF3, TNFRSF11A

Column: 41467_2024_53595_MOESM4_ESM.xlsx-Data_8-Supplementary_Data_8_FUMA_prioritized_genes_within_RICOPILI_locus_boundaries; 41467_2024_53595_MOESM4_ESM.xlsx-Data_8-Unnamed_1
Genes (50): PTPN11, LRRC3C, GRB7, PIGN, PGAP3, TCAP, CTLA4, MAGI3, CHRNA1, PNMT, PHTF1, AP4B1, TNIP1, HIPK1, FBXL20, ORMDL3, GSDMA, PTPN22, TRAFD1, ALDH2, ATXN2, MAPKAPK5, IKZF3, RNASET2, RELCH, ERP29, ACAD10, STARD3, BRAP, RSBN1, CCR6, ZPBP2, TBX18, RPL6, SH2B3, NEUROD2, CDK12, MIEN1, PPP1R1B, OLFML3, MED1, TMEM116, DCLRE1B, ERBB2, GSDMB, CEP43, TNFRSF11A, BCL2L15, NAA25, HECTD4

Column: 41467_2024_53595_MOESM4_ESM.xlsx-Data_8-Unnamed_8
Genes (51): CCR6, TMEM116, GSDMA, RELCH, IKZF3, ORMDL3, TRAFD1, RPL6, PNMT, BRAP, ZPBP2, FNDC3A, TCAP, TNIP1, GSDMB, NEUROD2, MIEN1, MAPKAPK5, PTPN22, BCL2L15, MED1, NAA25, ATXN2, PPP1R1B, ALDH2, ERP29, STARD3, HIPK1, OLFML3, CEP43, LRRC3C, PTPN11, FBXL20, MAGI3, TNFRSF11A, PHTF1, DCLRE1B, RSBN1, CDK12, TBX18, ERBB2, PGAP3, SH2B3, CHRNA1, CTLA4, ACAD10, AP4B1, GRB7, HECTD4, RNASET2, PIGN

Column: 41467_2024_53595_MOESM4_ESM.xlsx-Data_9-Unnamed_6; 41467_2024_53595_MOESM4_ESM.xlsx-Data_9-Unnamed_10
Genes (13): CTLA4, ZPBP2, ATXN2, TNFRSF11A, IKZF3, GRB7, ICOS, GSDMB, TBX18, PTPN22, RSBN1, BRAP, TNIP1

Column: 41467_2024_53595_MOESM4_ESM.xlsx-Data_9-Unnamed_12
Genes (11): TBX18, TNIP1, GSDMB, GRB7, PTPN22, IKZF3, ATXN2, RSBN1, CTLA4, TNFRSF11A, BRAP

Column: 41467_2024_53595_MOESM4_ESM.xlsx-Data_10-Unnamed_3
Genes (24): MAPKAPK5, ERBB2, ZCCHC2, PSMD3, SKAP2, FOXE1, CEP43, MAGI3, PNMT, TCAP, GSDMB, ALDH2, FBXL20, STARD3, IKZF3, RNASET2, KISS1R, PTPN11, NAA25, ORMDL3, EPS15L1, PAPPA, CHRNB1, PGAP3
